Gene lists read by software from the paper's tables and supplementary files (Rummagene). Names were converted to human gene symbols, whatever the organism studied; row order is not kept.

Genes (1024): ABAT, ABCA1, ABCA5, ABCB1, ABCG1, ABHD2, ABLIM2, ACKR3, ACKR5, ACSF2, ACSL6, ACTN3, ACVRL1, ADAM15, ADAM8, ADAMTS8, ADAMTSL1, ADAMTSL2, ADCY4, ADGRB2, ADGRG7, ADH1A, ADH1C, ADH4, ADH6, ADM2, ADRA2A, ADRB1, AFP, AGR3, AGT, AGXT, AHCYL2, AKAP12, AKAP7, AKR1B10, AKR1B15, AKR1C1, AKR1C3, ALDH1A1, ALOX5, AMIGO2, ANGPT2, ANGPTL4, ANKH, ANKRD22, ANKRD9, ANLN, ANO1, ANO7, ANXA1, ANXA11, AOX1, AP1S3, APCDD1, APIP, APOBEC1, APOBR, APOC1, APOLD1, AQP1, AQP12A, AQP3, AQP8, ARAP3, ARFGAP3, ARG2, ARHGAP27, ARHGAP44, ARHGDIB, ARHGEF37, ARL3, ARL4C, ARNT2, ARPC1B, ASB9, ASIC1, ASPRV1, ASS1, ATAD3C, ATF3, ATP2B4, ATP8A1, AURKB, BAMBI, BCAS1, BCL2, BCL2L15, BDKRB1, BDKRB2, BEST2, BIN2, BIRC3, BMF, BMP7, BNIP3L, BNIP5, BOK, BRME1, BTNL3, BTNL8, C11orf52, C17orf78, C1QTNF12, C1QTNF6, C1R, C1orf115, C2CD4A, C3orf70, CA1, CA2, CA4, CAB39L, CABP7, CACFD1, CACNA2D2, CACNB2, CALCA, CALCOCO1, CAMK2N2, CAPN13, CAPN3, CAPN6, CAPN8, CAPN9, CARD11, CARD16, CASP1, CBFA2T3, CBS, CC2D2A, CCDC150, CCDC170, CCDC183, CCDC192, CCDC74B, CCL14, CCL20, CCL28, CCL5, CCNJL, CCRL2, CD55, CD68, CDC42EP1, CDH16, CDH3, CDHR2, CDHR5, CDIP1, CDKL5, CDKN2A, CEACAM7, CEACAM8, CEL, CEP55, CERK, CERS4, CES1, CES2, CFAP144, CFI, CGN, CHAC1, CHGA, CHN2, CHP2, CHRM1, CHRM2, CHRM3, CHST5, CIBAR1, CIMIP2C, CKB, CLCA1, CLDN1, CLDN2, CLDN23, CLIC3, CLIC4, CLPSL2, CLSTN2, CLU, CMTM7, CNTN3, COL16A1, COL17A1, COL5A1, COL9A2, CORO1A, CORO6, COTL1, COXFA4L2, COXFA4L3, CPE, CRACR2A, CRAT, CREB5, CRIP1, CRTC1, CRYBG2, CSRP2, CST1, CST2, CTNNA2, CTSC, CTSL, CTSO, CWH43, CXCL11, CXCL16, CXCR4, CYP27A1, CYP39A1, CYP3A5, CYP3A7, DACT1, DAPL1, DBNL, DCDC2, DDIT4L, DDX60, DEFA5, DEFA6, DEFB1, DENND1B, DENND2A, DENND2C, DENND3, DENND4C, DENND5B, DEPP1, DHRS9, DISC1, DISP2, DKK4, DLL1, DMKN, DMRT2, DNAH2, DNM3, DNMT1, DOCK8, DOK7, DPP4, DRD4, DSC2, DUOX2, DUOXA2, DUSP4, DYRK4, ECEL1, ECT2, EDN1, EDN2, EDN3, EEF1A2, EEPD1, EFR3B, EGFL6, EGFR, EGR1, EIF4E3, ELF5, ELOVL7, EMB, EMP1, ENPP1, ENPP3, ENTPD8, EPB41L1, EPB41L2, EPB41L3, EPB41L4B, EPB41L5, EPHB4, EPHX4, EPOP, EPS8L1, ERICH2, ERICH4, ERRFI1, ESPN, ESYT2, ETV4, EVA1C, EVPL, EXOC3L4, EYA2, F10, F13A1, FA2H, FABP1, FABP3, FABP6, FAIM2, FAM107B, FAM110C, FAM13A, FAM169A, FAM222A, FAM228B, FAM43A, FAM47E, FAM78B, FAP, FAS, FAT1, FAXDC2, FBXL16, FBXO2, FCGBP, FCGRT, FCHO1, FGF13, FGF20, FGF3, FGF9, FGFR2, FGFR4, FHL2, FHOD3, FJX1, FKBP10, FMO5, FNDC11, FOS, FOSL2, FOXI1, FOXJ1, FOXO6, FOXQ1, FRAS1, FREM2, FRMD4B, FRMD5, FSCN1, FSTL3, FTO, FXYD2, FXYD3, FZD4, FZD7, G0S2, GAA, GABARAPL1, GABRA2, GADD45B, GAL, GAL3ST1, GALNT18, GALNT8, GBP2, GCNT3, GGTLC1, GGTLC2, GHR, GJB3, GJC2, GLIPR2, GLS2, GMPR, GNE, GPD1, GPER1, GPR155, GPR160, GPR161, GPR37L1, GPRC5C, GPRIN2, GPT, GRAMD1C, GRB14, GREB1, GRIN2C, GRK3, GRM8, GSN, GTF2IRD2, GTF2IRD2B, GTSE1, GUCA2A, GULP1, GXYLT2, GZMB, H1-0, H2AC6, HAAO, HAS2, HBA2, HDAC5, HEPACAM2, HERC5, HERC6, HES2, HES4, HES5, HHLA2, HK1, HLA-B, HLA-DMA, HLA-DRA, HLA-DRB1, HLA-DRB5, HLA-F, HMCN2, HMGA2, HMGCS2, HMOX1, HOMER1, HOXA11, HOXA2, HOXB2, HOXB3, HOXB5, HOXB6, HOXB9, HRH3, HROB, HS6ST2, HSD11B2, HSD17B2, HSD17B6, HSPA12A, HSPA4L, HSPG2, HTR4, HTRA3, HYI, ICAM2, IFFO1, IFI30, IFI44, IFI6, IFIT1, IFIT2, IFIT3, IFNLR1, IGF1, IGFALS, IGFBP1, IGFBP3, IGFBP4, IGSF9, IL15, IL17RB, IL20RA, IL23A, IL27RA, IL32, IL33, IL4I1, INAVA, INF2, INHBB, INPP1, IPO4, IQCN, IQSEC1, IRX3, IRX5, ISG15, ITGA1, ITLN1, ITM2C, ITPKC, ITPR2, JAML, JPH1, KAT2B, KCNG1, KCNH6, KCNJ12, KCNN4, KCNS3, KCNT1, KCTD12, KIAA0513, KIF16B, KIF19, KIF1A, KIF20A, KIF5C, KIT, KIZ, KL, KLF4, KLHL24, KLHL5, KLK1, KLK11, KLK12, KLK3, KRT12, KRT14, KRT15, KRT17, KRT18, KRT20, KRT31, KRT80, KRT86, L1TD1, LAMA1, LAMB3, LAMP2, LAMP3, LARP6, LCK, LCN15, LCN2, LDHD, LDLRAD4, LEF1, LGALS2, LGI4, LGR5, LHFPL2, LHFPL7, LHX1, LINGO1, LMTK1, LPAR6, LPL, LRG1, LRP12, LRP8, LRRC19, LRRC31, LRRC32, LRRC66, LRRC75B, LRRN1, LSMEM1, LTBP1, LTF, LY6E, LYPD8, MAF, MAGEB6, MAGED4B, MAOA, MAOB, MAP3K20, MAP3K5, MAP3K8, MAP7D3, MARCHF3, MAST4, MATN2, MB, MBOAT1, MBOAT2, MDFI, MDK, MEF2C, MEGF6, MEP1A, MERTK, METAP1D, MGAT3, MGAT5, MICAL2, MICB, MID2, MLPH, MMAA, MME, MMEL1, MMP24, MNMIP1, MNS1, MPP1, MPP7, MRC2, MROH8, MS4A15, MSI2, MSLN, MSMP, MST1, MT1F, MTHFD1L, MTMR11, MTSS1, MUC2, MUC20, MUCL1, MX2, MXD1, MXI1, MXRA5, MXRA7, MYCN, MYEOV, MYH7B, MYLK, MYO1A, NAAA, NAB2, NAGS, NANOS1, NAT8, NBEA, NBEAL2, NCEH1, NCF4, NCMAP, NDRG1, NDRG4, NEK6, NELL1, NELL2, NES, NEU4, NEURL1B, NEURL3, NEUROG2, NFASC, NFE2L3, NFKBIA, NHERF4, NHS, NKD2, NMNAT3, NMU, NODAL, NOS2, NOS3, NOTCH3, NOTUM, NOX1, NOXA1, NPAS2, NPC1L1, NPSR1, NQO1, NR3C1, NR3C2, NR4A2, NR5A2, NT5E, NTN4, NTNG2, NTRK2, NUP210, NUPR1, NXPE1, NXPE2, NXPE4, NXPH4, OAS2, OASL, OAT, OBSL1, OPTN, OR51E1, OR52E8, OSBPL6, OTUB2, OTUD1, OXCT1, OXER1, OXGR1, P2RX4, P2RY1, P3H2, P3H3, P4HA2, PACSIN1, PADI2, PAG1, PALD1, PAPLN, PARP8, PARVB, PBX1, PCDH19, PCED1B, PCP4, PCSK1, PDE6A, PDGFA, PDGFC, PDK4, PDLIM7, PDZK1, PDZK1IP1, PELI1, PGM1, PGM5, PHF19, PHGDH, PHLDA3, PHLPP2, PI3, PID1, PIGR, PIK3R5, PINK1, PIRT, PITPNM3, PIWIL2, PKDCC, PLA2G12B, PLA2R1, PLAAT4, PLAC8, PLAU, PLB1, PLCB2, PLCB4, PLCD3, PLCL2, PLEKHA4, PLEKHG5, PLIN2, PLOD2, PLPP1, PLSCR4, PLXND1, PNCK, PNLIPRP2, PNMT, PNPLA3, PNPLA7, POLR3G, POU4F1, PPAN-P2RY11, PPARD, PPARGC1A, PPP1R14D, PPP2R2C, PPP2R3A, PPP2R5B, PRAP1, PRELID2, PRELID3A, PREX1, PRKACB, PRMT5, PRODH, PROM2, PRR7, PTK2B, PTPRH, PTPRR, PXDN, PXMP4, QPCT, QTMAN, RAB17, RAB26, RAB36, RAI2, RALGPS1, RAMP1, RASAL1, RASD1, RASIP1, RASL11B, RASSF4, RBP4, RBPMS, REEP1, REEP6, REG1A, REG3A, REG3G, RELB, REP15, RET, RETNLB, RFLNA, RGCC, RHCG, RHEBL1, RHOV, RHPN1, RNASE1, RNASEL, RNF150, RNF183, RNF186, RNF213, RORC, RPS6KA5, RRAD, RRAGD, RRM2, RRP12, RUMY1, RUNDC3B, RUVBL1, S100A2, S100A9, S100P, SACK1D, SAMD5, SARM1, SATB1, SCD5, SCGB2A1, SCGN, SCIN, SCLY, SCML4, SDCBP2, SECTM1, SELENBP1, SELENOM, SELENOP, SEMA3A, SEMA3B, SEMA3F, SEMA7A, SERPINA1, SERPINA7, SEZ6L2, SFRP1, SH2D6, SH3BGRL, SH3KBP1, SHC2, SHC3, SHMT1, SIDT1, SIPA1L2, SLC10A4, SLC11A2, SLC15A1, SLC16A11, SLC16A14, SLC16A2, SLC16A6, SLC17A4, SLC18B1, SLC1A1, SLC1A7, SLC22A11, SLC22A23, SLC22A4, SLC23A1, SLC25A34, SLC26A11, SLC26A2, SLC26A3, SLC2A10, SLC2A12, SLC2A14, SLC2A5, SLC35D3, SLC38A11, SLC38A5, SLC39A4, SLC39A5, SLC3A1, SLC40A1, SLC41A2, SLC43A1, SLC44A4, SLC46A3, SLC4A11, SLC51A, SLC51B, SLC5A9, SLC6A4, SLC6A6, SLC6A8, SLC6A9, SLC7A7, SLCO2B1, SLCO3A1, SLCO4A1, SLPI, SMAD3, SMIM14, SMIM3, SMO, SMPD3, SMTNL2, SOAT1, SORBS1, SORL1, SOSTDC1, SOWAHD, SP6, SPACA3, SPDEF, SPIB, SPINK1, SPINK4, SPON2, SPRED1, SPTLC3, SRPX2, SSTR2, SSUH2, ST6GALNAC1, ST6GALNAC2, STAU2, STBD1, STEAP2, STK31, STK32C, STMN3, STOM, STRA6, STYK1, SUSD3, SUSD6, SYNPO, SYNPR, SYT13, SYTL2, TAC1, TACSTD2, TBC1D3B, TBC1D9, TBX2, TBXAS1, TCEA2, TCEA3, TCN2, TCOF1, TENT5C, TESC, TFCP2L1, TFF1, TFF2, TFF3, TGFBI, TGM2, THBS1, TIAM2, TIMP2, TINAG, TLCD5, TLR3, TLR4, TM4SF1, TM4SF5, TMC4, TMC7, TMCC3, TMEM120A, TMEM121, TMEM236, TMEM253, TMEM35A, TMEM37, TMEM38B, TMEM45B, TMEM61, TMEM64, TMPRSS5, TNF, TNFAIP2, TNFAIP3, TNFRSF10D, TNS4, TOM1L2, TOP2A, TOX2, TP53INP1, TP53INP2, TPPP, TRAP1, TRIB3, TRIM29, TRIM31, TRIM47, TRIP13, TRIQK, TRPM6, TSC22D3, TSPAN1, TSPAN18, TSPEAR, TTBK1, TTC36, TTL, TUBA3C, TUBB2B, TUBB3, TXNIP, UACA, UBA7, UBAP1L, UCN, UGT1A6, UGT2A3, UGT2B10, UGT2B11, UGT2B15, UGT2B7, ULBP2, UNC5B, USP13, USP18, USP32, VAT1, VPS37D, VSIG8, WDR33, WFDC2, WNT10A, WNT6, XDH, XKRX, XPO5, YPEL5, ZC3HAV1, ZCCHC24, ZDHHC2, ZFTA, ZG16, ZMAT1, ZNF135, ZNF136, ZNF439, ZNF695, ZNF862
Column: 13073_2021_926_MOESM3_ESM.xlsx-BoC69-Unnamed_23

Genes (2419): A4GALT, AADAC, AAK1, ABCA5, ABCA7, ABCA9, ABCB1, ABCC4, ABCD3, ABCE1, ABHD11, ABHD16A, ABHD17A, ABHD2, ABHD4, ABHD8, ABLIM1, ABLIM2, ABLIM3, ACAA2, ACBD4, ACBD5, ACE, ACKR3, ACOT4, ACOT9, ACOX1, ACOXL, ACP1, ACP3, ACSF2, ACSL5, ACSL6, ACTN4, ACTR3B, ACTR6, ACY1, ADA, ADAM32, ADAMTS10, ADAMTS13, ADAMTS14, ADAMTS17, ADAMTS7, ADAP1, ADAR, ADCK1, ADCY4, ADCY9, ADGRG1, ADGRG6, ADH1C, ADH4, ADISSP, ADK, ADORA2B, ADRA2A, ADRA2C, ADSL, AEN, AFF1, AFMID, AGAP5, AGMAT, AGTRAP, AGXT, AHCY, AHCYL2, AHDC1, AHNAK, AHNAK2, AIF1L, AIFM3, AIMP2, AK2, AK4, AK6, AKAP13, AKAP19, AKAP5, AKAP9, AKIRIN1, AKR1C4, AKR7A3, AKR7L, ALDH1A1, ALDH1B1, ALDH9A1, ALG1, ALG1L2, ALG3, ALKAL1, ALOX5, ALPK1, ALPK2, AMACR, AMH, AMOT, AMOTL1, AMPD3, AMZ1, ANAPC10, ANAPC16, ANKHD1-EIF4EBP3, ANKRD11, ANKRD12, ANKRD29, ANKRD36, ANKRD36B, ANKRD36C, ANKRD37, ANO8, ANTKMT, ANXA1, ANXA2, ANXA8, AP1M1, AP1S3, AP3M1, AP5Z1, APBA1, APBB2, APEH, APLP2, APOA2, APOL2, APOLD1, APOM, APPBP2, APTX, AQP1, AQP3, ARAF, ARCN1, AREG, ARHGAP21, ARHGAP27, ARHGAP32, ARHGAP42, ARHGAP8, ARHGDIB, ARHGDIG, ARHGEF10, ARHGEF26, ARHGEF28, ARHGEF35, ARID1A, ARID4A, ARL15, ARL5A, ARL6IP4, ARL8B, ARMC10, ARPC1B, ARPC5, ARPP19, ARSD, ASAH2, ASB1, ASB10, ASB3, ASB9, ASCC1, ASGR1, ASH1L, ASIC1, ASNS, ASPG, ASPH, ASPHD1, ASPRV1, ASPSCR1, ATAD3A, ATAD3B, ATAD3C, ATF7IP, ATG2B, ATMIN, ATOSA, ATP1A4, ATP2A2, ATP2B4, ATP5F1C, ATP5MC1, ATP5MF, ATP5MK, ATP6V0A1, ATP6V0B, ATP7A, ATP7B, ATP8A1, ATRN, ATRX, ATXN1, AUNIP, AUP1, AURKAIP1, AUTS2, AVEN, AVP, B3GALT9, B3GNT2, B3GNT4, B4GALNT4, B4GALT7, B9D1, BACE1, BAG6, BAHCC1, BAMBI, BAZ1B, BAZ2A, BBS1, BBS5, BCAR3, BCAS1, BCL2, BCL2L1, BCL2L11, BCLAF3, BCO1, BCO2, BCORL1, BCS1L, BDKRB2, BET1, BEX3, BEX5, BICRA, BID, BIK, BIN1, BIRC3, BKGD, BLCAP, BLTP1, BLVRA, BMF, BMP7, BMP8B, BMS1, BNIP1, BNIP3, BOD1L1, BOK, BOLA2, BOLA2-SMG1P6, BOLA2B, BOLA3, BOP1, BORCS7, BPIFB2, BPNT2, BRI3BP, BRIX1, BRMS1, BRSK2, BRWD1, BST2, BTBD7, BTN1A1, BTN2A1, BTN3A1, BTN3A2, BYSL, BZW1, C11orf58, C12orf60, C15orf62, C17orf107, C17orf67, C1GALT1, C1GALT1C1L, C1QBP, C1QTNF6, C1R, C1orf122, C1orf53, C20orf141, C21orf58, C2CD4C, C3orf85, C5orf58, C5orf63, C6orf141, C6orf15, C9orf153, CA1, CA12, CAB39, CACNA1C, CACNG4, CADPS, CALB1, CALCA, CALCOCO1, CAMK1D, CAMKMT, CAMLG, CAMSAP2, CAMTA1, CANT1, CAPN13, CAPN2, CAPN5, CAPNS2, CAPZA2, CARD16, CARMIL3, CASK, CASKIN2, CASP1, CASP10, CASP2, CAST, CAT, CATSPERB, CAVIN1, CAVIN3, CBARP, CBL, CBLC, CBLN4, CBR3, CBX1, CCDC134, CCDC138, CCDC146, CCDC157, CCDC167, CCDC192, CCDC24, CCDC32, CCDC33, CCDC74A, CCDC85B, CCDC88B, CCDC88C, CCK, CCL25, CCN2, CCNB1IP1, CCND1, CCNE1, CCNI2, CCNJL, CCNL2, CCNQ, CCNY, CCZ1, CD163L1, CD164L2, CD200, CD2BP2, CD300A, CD320, CD4, CD46, CD5, CD55, CD58, CD8B, CD8B2, CDC25A, CDC37, CDCA7L, CDH1, CDH13, CDH3, CDH7, CDHR2, CDK10, CDK11B, CDK19, CDK2AP2, CDK3, CDK5R2, CDK5RAP1, CDKL1, CDKL5, CDKN2A, CDSN, CDX1, CEBPZOS, CELA3B, CEMIP, CEMIP2, CENPE, CENPH, CENPV, CENPX, CEP295, CEP350, CERK, CERS3, CERT1, CES2, CFAP20DC, CFAP251, CFAP97, CFI, CGN, CGREF1, CHAC1, CHAC2, CHAF1A, CHAT, CHCHD1, CHCHD10, CHCHD4, CHCHD6, CHCHD7, CHD1, CHD8, CHD9, CHI3L1, CHID1, CHKA, CHLSN, CHPF, CHRFAM7A, CHRNA5, CHRNA7, CHST13, CHST15, CIAO2A, CIB2, CIBAR1, CIC, CIMIP2C, CIMIP5, CISD1, CKLF, CLCN1, CLCN2, CLCN5, CLDN15, CLEC2D, CLEC4M, CLIC3, CLIP4, CLN6, CLPB, CLSTN1, CLSTN3, CLUH, CLYBL, CMSS1, CMTM1, CMTM7, CNFN, CNGB1, CNIH1, CNIH4, CNKSR1, CNNM4, CNTRL, COA1, COA6, COA7, COL11A2, COL17A1, COL20A1, COL9A2, COLGALT1, COMMD10, COMMD5, COMMD8, COMTD1, COPRS, COPS8, COPS9, COQ10B, COQ3, COX10, COX7A2L, COX7B, COXFA4, CPAMD8, CPEB2, CPLANE1, CPLX1, CPN1, CPNE5, CPNE7, CPSF7, CPTP, CPXM2, CRADD, CRAT, CREBBP, CRIPTO, CRLF1, CRLS1, CRYZL2P-SEC16B, CSGALNACT2, CST1, CST2, CSTA, CT47A11, CTDSP2, CTNNBIP1, CTNND1, CTNS, CTPS1, CTRB2, CTSE, CTSF, CTSO, CTSZ, CTTNBP2, CTU1, CTU2, CTXN1, CUEDC1, CUTC, CWF19L2, CXCL14, CXorf49B, CYB5R4, CYBRD1, CYC1, CYGB, CYLD, CYP27A1, CYP27B1, CYP2R1, CYP2S1, CYP3A7, D2HGDH, DACH1, DBNDD1, DCAF13, DCBLD2, DCHS1, DCTPP1, DCUN1D3, DCXR, DDIT4, DDN, DDX10, DDX21, DDX28, DDX51, DEF8, DEFA5, DEFA6, DEFB103B, DENND1C, DENND2B, DENND4C, DENND5B, DGCR2, DGKA, DGLUCY, DHODH, DHRS1, DHRS11, DHRS9, DIMT1, DIS3L2, DKC1, DKK1, DKK4, DLG4, DLL3, DMAC2L, DMD, DMKN, DMPK, DMRT2, DMRTA2, DMXL1, DNAAF11, DNAAF5, DNAH11, DNAH14, DNAJA2, DNAJC13, DNAJC19, DNAJC6, DNAL1, DNLZ, DNM3, DNPEP, DNTTIP1, DOK4, DPCD, DPEP3, DPF3, DPH2, DPH3, DPH5, DPP7, DRD2, DROSHA, DRP2, DSC3, DSCC1, DSP, DTD2, DTWD1, DTYMK, DUOXA1, DUS1L, DUS3L, DUSP14, DUSP2, DUSP22, DUSP23, DUSP5, DUSP6, DUSP8, DUT, DYNC1H1, DYNC2H1, DYNLT3, DYRK4, E2F1, E2F5, EBPL, ECE1, EDAR, EEF1AKMT4, EEF1E1, EEF2KMT, EEPD1, EFCAB12, EFCAB14, EFNA3, EGFL7, EIF2B3, EIF4A1, ELAPOR1, ELF4, ELL, ELMO2, ELMOD3, ELOVL1, ELOVL5, ELOVL6, EMG1, ENC1, ENDOD1, ENDOG, ENKUR, ENTPD2, ENTPD8, ENTR1, EP300, EPB41L2, EPHA2, EPHX1, EPHX3, EPHX4, EPN1, EPN3, EPOP, EPSTI1, ERBB2, ERBB3, ERCC8, ERGIC1, ERICH2, ERICH4, ERICH5, ERLIN1, ERLN, ERO1A, ESRRA, ETF1, ETV4, ETV6, EVA1A, EVPLL, EVX1, EXOC1, EXOSC4, EXOSC5, EXPH5, F8A1, FAAH2, FAAP20, FABP6, FADS2, FAH, FAIM2, FAM107B, FAM120C, FAM131B, FAM131C, FAM168B, FAM177B, FAM178B, FAM184A, FAM20C, FAM216A, FAM222B, FAM234A, FAM241B, FAM25A, FAM32A, FAM86B2, FASTKD1, FAT1, FBRSL1, FBXL17, FBXL19, FBXO2, FBXO22, FBXO36, FBXO4, FBXO6, FCAMR, FCER1G, FCGBP, FCHO2, FCHSD2, FFAR4, FGD3, FGD5, FGD6, FGF20, FGFBP3, FGFR3, FGFR4, FHIT, FHL1, FHL2, FHOD3, FIS1, FITM2, FKBP11, FKBP4, FKBP9, FLNB, FOLR1, FOSL1, FOSL2, FOXA3, FOXB1, FOXC1, FOXK2, FOXL1, FOXO3, FOXO4, FOXP1, FOXQ1, FRMD3, FSD1, FSD1L, FTMT, FUCA2, FUNDC2, FUOM, FUT1, FXN, FXYD3, FZD9, G6PC3, GABRE, GABRG2, GADD45B, GADD45GIP1, GAL, GALC, GALE, GALK1, GALNT10, GANAB, GART, GAS2, GAS2L3, GASK1B, GAST, GATAD2B, GATC, GATD3, GBF1, GBP2, GCAT, GCC2, GCDH, GCH1, GCHFR, GCSH, GDA, GEM, GEMIN6, GET1, GGACT, GGH, GIN1, GIT2, GJB3, GK, GLB1L2, GLG1, GLI4, GLIPR2, GLMN, GLOD5, GLRX2, GLRX3, GLS2, GLTPD2, GMDS, GMFB, GMPR, GNA12, GNAZ, GNE, GNG13, GNL3L, GNPDA1, GNPDA2, GNPNAT1, GOLGA3, GOLGA6A, GOLGA7B, GOLGB1, GOLT1A, GON7, GOPC, GPATCH4, GPD1, GPER1, GPHB5, GPN3, GPR107, GPR15LG, GPR35, GPRC5A, GPRIN3, GPX3, GRHL1, GRHPR, GRIN2A, GRIN3A, GRM8, GRN, GRPEL1, GSDMB, GSN, GSR, GTF2I, GTF3A, GTF3C5, GTPBP6, GUCA1B, GUK1, GULP1, GUSB, GXYLT2, GYG1, GYG2, H2AC13, H2AC6, H2AX, H2BC12, H3C10, HAAO, HAGHL, HAPLN3, HAS3, HAUS2, HAUS7, HBEGF, HCCS, HCFC2, HCN3, HDAC11, HDAC5, HEATR3, HEATR5A, HEATR5B, HEBP1, HECTD2, HECTD4, HERC1, HERC2, HES2, HES4, HES6, HEXA, HGSNAT, HHLA2, HIF3A, HIGD1A, HILPDA, HINT1, HIPK2, HLA-B, HLA-C, HLA-DMA, HLA-DRB5, HM13, HMBOX1, HMG20B, HMGCS2, HNF4A, HOMER1, HOMER3, HOOK3, HOXA10, HOXA11, HOXA13, HOXB8, HP1BP3, HPDL, HPGD, HR, HROB, HS3ST1, HS3ST4, HSCB, HSD11B1L, HSD17B11, HSP90B1, HSPA12A, HSPA1A, HSPA1B, HSPB1, HSPB3, HSPE1, HTR1D, HTR4, HTT, HUS1, HYAL3, HYKK, ICAM2, ICE1, ID2, ID3, IER3, IER5L, IFFO2, IFI6, IFIT1, IFIT2, IFIT3, IFRD2, IGF1R, IGF2, IGF2BP3, IGFBP1, IGFL1, IGSF22, IHH, IL10RA, IL17D, IL17RE, IL1B, IL1RN, IL2RG, IL33, IL6ST, ILDR1, IMMP1L, IMMP2L, IMP4, IMPA2, INAVA, INF2, INPP1, INPP5A, INPP5D, INSC, INSR, INTS4, INTS6L, IP6K1, IPO4, IPPK, IQCC, IQCE, IQCJ-SCHIP1, IQGAP1, IQSEC2, IRAK1, IRS1, IRX3, IRX5, ISCA1, ISG20, ISOC2, ISX, ITGA3, ITGAE, ITLN2, ITPR2, ITPRIP, IZUMO2, JAK2, JUP, KANK2, KAT6A, KAZALD1, KCNAB2, KCNC3, KCNE3, KCNH2, KCNH8, KCNK17, KCNN4, KCNQ2, KCNS3, KCNT1, KCP, KCTD19, KDM4A, KGD4, KHDC1, KHK, KIAA0319, KIF16B, KIF26A, KIF9, KIRREL1, KIRREL2, KITLG, KLC3, KLF1, KLF12, KLF17, KLHDC4, KLHL24, KLHL35, KLHL7, KLK11, KLK6, KLK8, KMT2A, KMT2C, KMT2D, KMT2E, KRABD2, KRT18, KRT20, KRT23, KRT33A, KRT4, KRT6A, KRT81, KRT83, KRT9, KRTAP19-2, KRTAP3-1, KRTAP4-7, KRTAP6-2, KXD1, L1TD1, L2HGDH, LAIR2, LAMA3, LAMA4, LAMA5, LAMB2, LAMB3, LAMC1, LAPTM4B, LARGE2, LAT2, LBH, LCA5, LCE1C, LCK, LCN15, LDLR, LEF1, LEMD1, LETM1, LGI4, LGR5, LHPP, LIF, LIN52, LIN54, LIPT2, LITAF, LMCD1, LMNA, LMNTD2, LMTK1, LMTK3, LNPEP, LOC400499, LONP1, LONRF3, LOXL3, LPAR1, LPAR2, LPIN2, LRATD1, LRBA, LRFN2, LRFN4, LRP1, LRP12, LRP8, LRPAP1, LRR1, LRRC20, LRRC32, LRRC69, LRRC73, LRRD1, LRRFIP1, LRWD1, LSM10, LSM4, LTAP1, LTBP1, LY6E, LY6G6C, LYAR, LYNX1-SLURP2, LYPD8, LYPLA1, LYPLA2, LYRM4, LYRM7, LYSMD1, LYSMD2, MAB21L4, MACROD1, MAD1L1, MAD2L1, MAD2L2, MAF, MAFA, MAFB, MAFK, MAGI3, MAK16, MAML2, MAMSTR, MAN1C1, MANBA, MAP3K1, MAP3K13, MAP3K8, MAP7D3, MAPK8, MAPK9, MAPKAPK3, MAPRE1, MARCHF3, MARCHF6, MARCKS, MARK2, MARVELD1, MATN2, MAX, MB, MBOAT1, MBTD1, MCFD2, MCRIP2, MCTP2, MCU, MDFI, MDGA1, MDM2, ME1, ME2, MECR, MED13, MED17, MED21, MED29, MEF2C, MEF2D, MEFV, MEI1, MEIS1, MEP1A, MERTK, MESP1, METAP1D, METRN, METTL1, METTL15, METTL21A, METTL26, METTL5, METTL8, MEX3D, MFSD12, MFSD2A, MFSD6L, MGAT1, MGAT3, MGAT4A, MGAT5, MICA, MICAL1, MICOS13, MIDEAS, MIF, MIGA2, MINDY4, MIOX, MIPEP, MISO1, MISP3, MKKS, MLPH, MLST8, MMADHC, MMD, MMP1, MMP14, MMP17, MMP19, MMP24, MMRN2, MON1A, MOSPD1, MOSPD3, MPC1L, MPDU1, MPHOSPH6, MPP3, MPV17L, MPV17L2, MRAP2, MRGBP, MRM1, MRM2, MROH5, MROH8, MRPL11, MRPL12, MRPL17, MRPL19, MRPL20, MRPL21, MRPL3, MRPL35, MRPL37, MRPL42, MRPL45, MRPL46, MRPL47, MRPL50, MRPL54, MRPL55, MRPS12, MRPS16, MRPS17, MRPS23, MRPS25, MRPS30, MRTO4, MS4A10, MS4A15, MS4A8, MSANTD2, MSI2, MSMO1, MSRB1, MSTO1, MT-ATP8, MT1M, MT1X, MT2A, MT3, MTAP, MTFMT, MTFP1, MTHFD1L, MTHFD2, MTMR10, MTPAP, MUC20, MUC6, MUCL1, MVB12B, MVD, MX1, MXD1, MXD4, MYADM, MYBL2, MYBPC3, MYCBP, MYCN, MYEOV, MYH13, MYH14, MYH2, MYH9, MYLIP, MYLK, MYLK4, MYMK, MYO1D, MYO3A, MYO9A, MYOF, MYOM1, MYT1, MZT2A, N4BP2, NAA10, NAA11, NAA20, NAA50, NABP1, NACC2, NADK2, NAIP, NAPG, NAPSA, NAT9, NAV2, NAXE, NBPF10, NBPF15, NBPF3, NCAPD3, NCAPH2, NCF1, NCOR1, NCOR2, NCSTN, NDE1, NDFIP1, NDN, NDST2, NDUFAF2, NDUFAF4, NDUFAF6, NDUFAF8, NDUFB5, NDUFS4, NECAB3, NECTIN1, NEDD4L, NEDD9, NEURL1B, NEURL2, NEURL3, NF1, NF2, NFAT5, NFIB, NFKB1, NFKBIA, NFS1, NGEF, NHERF4, NHS, NHSL3, NIBAN2, NIPAL3, NIPBL, NIPSNAP3B, NKTR, NKX2-3, NLE1, NLN, NMB, NMD3, NME2, NME4, NME6, NMU, NNT, NOB1, NOC3L, NOC4L, NOP14, NOP16, NOP2, NOP56, NOPCHAP1, NOSIP, NOTCH1, NOX1, NOXO1, NPB, NPIPB11, NPM3, NPPA, NPY4R, NR0B2, NR1D1, NR2C2AP, NR3C1, NRBF2, NSMCE2, NSMF, NSUN4, NT5C3B, NT5DC2, NT5E, NT5M, NTAQ1, NTHL1, NTMT1, NUAK2, NUDT13, NUDT14, NUDT15, NUDT18, NUDT8, NUGGC, NUP37, NXPE1, NXPE4, NYNRIN, OAS2, OBP2B, OBSCN, OCLN, ODAM, ODC1, OGA, OGFOD3, OGG1, OMP, OPRD1, OPTN, OR10H2, OR2H1, OR2M7, OR51E1, OR7E24, OR8B8, ORAI2, ORC6, ORMDL3, OS9, OSBPL1A, OSBPL6, OSBPL7, OSGIN1, OSR2, OTOP1, OTUB2, OTUD7B, OXER1, OXGR1, OXSM, P2RX2, P2RX7, P3H3, P4HA1, PABPC3, PACRGL, PACSIN1, PADI1, PAFAH1B1, PAG1, PAGE2B, PAICS, PAIP2B, PALD1, PALLD, PALM3, PAM16, PANX2, PAOX, PAPLN, PAPSS1, PAQR3, PAQR4, PARD6A, PARD6B, PARG, PARP10, PARP14, PARP4, PARP8, PARVB, PATJ, PAXX, PBX1, PCBD1, PCBD2, PCCA, PCCB, PCDH8, PCED1B, PCMT1, PCNX4, PCSK1, PCYOX1, PCYT2, PDCD2, PDCD2L, PDE4A, PDE9A, PDGFA, PDIA3, PDLIM2, PDLIM3, PDLIM5, PDRG1, PDXP, PEX16, PEX7, PFDN4, PFDN6, PFKFB2, PFKL, PFN4, PGAM1, PGAM5, PGAP1, PGAP6, PGCKA1, PGM1, PGPEP1, PHB1, PHF12, PHF2, PHF20L1, PHF5A, PHIP, PHKG1, PHKG2, PHLDA1, PHLDA2, PHLDB1, PIAS4, PICALM, PIGF, PIGL, PIGW, PIK3CA, PIP4P2, PITHD1, PITX1, PITX3, PIWIL4, PJA2, PKIG, PKN2, PLA2G12B, PLA2G2A, PLA2G4C, PLA2G7, PLAAT4, PLAAT5, PLAG1, PLAGL2, PLAU, PLBD1, PLCB2, PLCD3, PLCE1, PLCXD1, PLEC, PLEKHA6, PLEKHB1, PLEKHB2, PLEKHH3, PLEKHJ1, PLGRKT, PLLP, PLS3, PMEPA1, PMS1, PNO1, PNP, PNPT1, PODXL, PODXL2, POF1B, POFUT1, POFUT4, POGZ, POLD2, POLE4, POLH, POLM, POLR1B, POLR1C, POLR1G, POLR1H, POLR2A, POLR2D, POLR2F, POLR2H, POLR2K, POLR3G, POLR3H, POLR3K, POP1, POR, POT1, POU2F3, PPA2, PPAN, PPAT, PPFIA3, PPIAL4G, PPID, PPIF, PPIL1, PPIP5K2, PPL, PPM1K, PPP1R10, PPP1R12A, PPP1R14A, PPP1R16B, PPP1R3B, PPP2R3A, PPTC7, PQBP1, PRAC2, PRAG1, PRAMEF5, PRCC, PRDM13, PRDX3, PRDX4, PRELID1, PRELID3A, PRF1, PRKAG2, PRKAR1B, PRKCA, PRKD3, PRLR, PRMT1, PRMT3, PRMT7, PRNP, PROCR, PROP1, PROX1, PRR12, PRR22, PRR3, PRR7, PRRC2B, PRRG1, PRRG4, PRSS1, PRSS16, PRSS2, PRSS22, PRSS23, PRSS3, PRSS33, PRSS8, PRTFDC1, PRXL2C, PSIP1, PSMA3, PSMA7, PSMD10, PSMG3, PSMG4, PSPN, PSTK, PTCH1, PTGES2, PTGES3L-AARSD1, PTH2, PTK2B, PTMA, PTP4A1, PTPMT1, PTPN14, PTPN22, PTPRD, PTPRF, PTPRJ, PTPRK, PTPRN2, PTPRR, PTRH1, PTRH2, PTS, PUM2, PURB, PUS1, PUS7, PVR, PYCR1, PYCR3, PYGL, PYROXD2, QPCT, QSOX1, QSOX2, QTGAL, QTMAN, QTRT1, RAB11FIP5, RAB20, RAB29, RAB30, RAB5IF, RABGAP1, RABGGTA, RABGGTB, RAC3, RAD51C, RAMP1, RAN, RANBP1, RANGRF, RAP1GAP2, RAPGEF3, RARA, RARG, RARRES2, RASA3, RASGEF1B, RASGRF2, RASGRP2, RASL10B, RASL11A, RASSF10, RASSF7, RAVER1, RBAK-RBAKDN, RBCK1, RBIS, RBM3, RBM39, RBP2, RC3H1, RCBTB2, RCC1, RCL1, RDH13, REEP5, REG1A, REG4, RELL2, RELT, REN, REPS2, RERE, RETREG1, REX1BD, REXO1, RFC3, RFK, RFT1, RFX1, RGS14, RGS16, RGS2, RGS3, RGS4, RHBDL1, RHBDL2, RHEBL1, RHOBTB2, RHOBTB3, RHOD, RHOQ, RIBC1, RIDA, RIGI, RIIAD1, RIMBP3, RIMKLA, RIMS3, RINL, RIOX2, RIPK1, RLIG1, RLN1, RLN2, RMDN2, RMND5A, RNASE1, RNASE13, RNASEH1, RNF123, RNF180, RNF19B, RNF213, RNF224, RNF24, RNF26, RNF32, ROPN1L, ROR2, RPA3, RPE, RPF2, RPH3AL, RPL22L1, RPL23, RPL26, RPL26L1, RPL39L, RPP40, RPS12, RPS14, RPS19BP1, RPS2, RPS21, RPS26, RPS6, RPS6KL1, RPS9, RPUSD4, RRP1, RRP12, RRP15, RRP7A, RRP9, RRS1, RSL1D1, RSL24D1, RTL10, RTN3, RTN4RL1, RUBCNL, RUNDC3B, RUVBL2, RXYLT1, S100A14, S100A16, S100A2, S100A4, S100A5, S100P, S1PR2, SACK1F, SACS, SAMD5, SAMD8, SAR1A, SAR1B, SASH1, SBNO2, SBSPON, SCAF11, SCAND1, SCARB2, SCARF2, SCEL, SCGB3A2, SCHIP1, SCLY, SCML4, SCN3A, SCO2, SCPEP1, SDHA, SDHAF3, SDHAF4, SEC22C, SEC31A, SEH1L, SEL1L, SELENBP1, SELENOI, SELENOK, SELENOP, SELENOS, SELENOT, SELENOW, SEMA5A, SEMA6C, SEPSECS, SERINC2, SERPINA1, SERPINA6, SERPINB1, SERPINB5, SERPINB8, SERPIND1, SETD1B, SETD6, SETD7, SETD9, SETX, SF3B6, SFT2D1, SFT2D3, SFTPA2, SFXN4, SGPP2, SGSM2, SH2D2A, SH2D5, SH3BP4, SH3KBP1, SH3PXD2B, SHB, SHISA4, SHLD1, SHLD2, SHROOM2, SIDT2, SIK2, SIKE1, SIN3A, SIPA1L3, SIRAL2, SIRPA, SIRT5, SKIC3, SLAMF7, SLC12A8, SLC13A3, SLC14A1, SLC16A10, SLC16A11, SLC16A3, SLC16A4, SLC17A9, SLC19A1, SLC1A1, SLC1A5, SLC20A2, SLC25A10, SLC25A15, SLC25A16, SLC25A19, SLC25A23, SLC25A32, SLC25A33, SLC25A34, SLC25A39, SLC25A51, SLC27A4, SLC27A5, SLC28A3, SLC2A11, SLC2A3, SLC2A8, SLC2A9, SLC33A2, SLC35B2, SLC35D1, SLC35G1, SLC38A1, SLC38A10, SLC38A5, SLC39A2, SLC39A3, SLC41A1, SLC43A1, SLC4A8, SLC5A6, SLC60A2, SLC6A20, SLC6A9, SLC7A11, SLC7A7, SLC7A8, SLC9A7, SLCO1B3, SLFN5, SLIRP, SLX9, SMAD3, SMAD7, SMARCA2, SMARCC2, SMC1A, SMC4, SMCHD1, SMG1, SMIM11, SMIM12, SMIM15, SMIM3, SMIM30, SMOC2, SMPD2, SMPD3, SMPDL3A, SMPX, SMUG1, SMURF1, SMYD3, SNAI1, SNAP23, SNAPC5, SNCAIP, SNORC, SNRPA1, SNRPD3, SNRPE, SNRPG, SNTA1, SNU13, SNURF, SNX21, SNX27, SNX29, SNX8, SNX9, SON, SORBS1, SORBS3, SORL1, SPCS3, SPECC1, SPINK1, SPINK4, SPIRE1, SPNS2, SPON1, SPON2, SPOUT1, SPRED1, SPRR1B, SPRR2D, SPRR3, SPRY4, SPSB4, SPTAN1, SPTLC1, SPTLC3, SPTSSA, SRA1, SRD5A2, SRGAP2, SRM, SRPRB, SRPX2, SRRT, SRSF11, SRSF8, SRXN1, SSBP2, SSBP3, SSTR3, ST14, ST3GAL1, ST6GALNAC4, ST7L, ST8SIA1, ST8SIA3, STAG3, STAT2, STEAP3, STEEP1, STK32C, STOML2, STOX1, STT3A, STXBP1, SUB1, SULT1B1, SULT1C2, SULT1C3, SULT1C4, SULT1E1, SULT2B1, SUPT20HL1, SUPT3H, SURF2, SURF4, SUSD3, SUSD4, SVIL, SYNE1, SYNE2, SYNE3, SYNPO, SYNRG, SZT2, TAAR2, TACSTD2, TADA2A, TAF13, TAGLN, TANGO6, TAPBP, TAS1R3, TBC1D10B, TBC1D2, TBC1D3L, TBCK, TBL3, TBXAS1, TCAF1, TCEAL6, TCF19, TCF7, TCOF1, TDO2, TDRD7, TEAD3, TEKT4, TENT4A, TENT5A, TERT, TESC, TET2, TEX30, TFAM, TFB2M, TFF1, TFF2, TFF3, TG, TGFB1I1, THAP7, THBS1, THBS2, THOC2, THOP1, THRA, THRB, TIAM2, TIMM10, TIMM23, TIMM23B, TIMM50, TIMM8A, TIMP2, TINAG, TIPE1, TIPIN, TIPRL, TJP1, TLCD3A, TLCD3B, TLE1, TLR5, TM2D3, TM4SF1, TMBIM4, TMC6, TMC7, TMC8, TMCC3, TMED3, TMED6, TMEM147, TMEM154, TMEM161A, TMEM17, TMEM171, TMEM177, TMEM184A, TMEM185B, TMEM198, TMEM201, TMEM208, TMEM222, TMEM229A, TMEM253, TMEM255B, TMEM267, TMEM38B, TMEM52, TMEM53, TMEM61, TMEM62, TMEM65, TMEM74B, TMEM89, TMEM8B, TMEM9, TMPRSS6, TNFAIP2, TNFAIP3, TNFRSF10A, TNFRSF10D, TNFRSF11A, TNFRSF11B, TNFSF9, TNIP2, TNMD, TNRC6B, TNS3, TNS4, TNXB, TOMM22, TOMM40, TOMM5, TOP2B, TOR3A, TP53INP1, TP53INP2, TP53RK, TPD52L2, TPPP, TPR, TPRKB, TPSG1, TPST1, TRABD, TRABD2A, TRAF1, TRANK1, TRAP1, TRAPPC2L, TRAPPC3, TRAPPC3L, TRAPPC9, TRDMT1, TRIAP1, TRIM24, TRIM29, TRIM37, TRIM7, TRMT61A, TRMU, TRNP1, TRNT1, TSACC, TSC1, TSC22D2, TSHZ1, TSLIG1, TSLIG2, TSPAN10, TSPAN12, TSPAN5, TSPAN9, TSPO2, TSR1, TSTD3P, TTBK1, TTC38, TTC39A, TTC39C, TTL, TTLL12, TTPAL, TTR, TUBA4A, TUBB6, TVP23C, TWNK, TWSG1, TXNDC16, TXNDC5, TXNDC9, TYMP, TYRO3, UBA7, UBAC2, UBE2A, UBE2D4, UBE2F, UBE2H, UBE2NL, UBE3D, UBIAD1, UBQLN2, UBR4, UBXN8, UCK2, UCKL1, UCP3, UFM1, UFSP1, UMAD1, UNC13D, UNCX, UNK, UPF2, UPK1A, UPP1, UQCC2, UQCC4, UQCC5, UQCC6, UQCR11, UROS, USP11, USP12, USP46, USP47, UTP14A, UTP4, UTRN, VAC14, VANGL2, VASH1, VAV3, VCY, VDAC2, VHL, VKORC1, VMA21, VPS13C, VPS26C, VPS45, VPS9D1, VSIR, VSNL1, VTI1A, VTN, VWA5B1, VWA7, VWCE, WAC, WAS, WASF3, WASHC2C, WDR1, WDR12, WDR13, WDR37, WDR4, WDR45, WDR46, WDR7, WDR74, WDR77, WDR93, WDTC1, WFDC2, WIPI1, WLS, WNK1, WNK2, WNK4, WNT11, WNT3, XAF1, XPNPEP2, XPO5, XRCC3, XTBD1, YAE1, YARS1, YDJC, YIF1A, YIPF6, YME1L1, YPEL3, YPEL4, YRDC, YTHDF1, YWHAZ, YY1AP1, ZBP1, ZBTB1, ZBTB16, ZC2HC1A, ZC3H12B, ZCCHC10, ZCCHC14, ZCCHC7, ZCWPW1, ZDHHC11, ZDHHC24, ZER1, ZFAND2A, ZFHX2, ZFP2, ZGRF1, ZKSCAN1, ZMAT5, ZMYND11, ZMYND15, ZMYND19, ZNF112, ZNF134, ZNF155, ZNF160, ZNF177, ZNF185, ZNF211, ZNF224, ZNF226, ZNF239, ZNF248, ZNF268, ZNF3, ZNF316, ZNF32, ZNF350, ZNF362, ZNF433, ZNF44, ZNF462, ZNF479, ZNF485, ZNF502, ZNF518A, ZNF544, ZNF577, ZNF581, ZNF584, ZNF593, ZNF606, ZNF607, ZNF609, ZNF613, ZNF615, ZNF638, ZNF646, ZNF697, ZNF7, ZNF709, ZNF714, ZNF732, ZNF736, ZNF737, ZNF738, ZNF746, ZNF763, ZNF774, ZNF787, ZNF843, ZNF846, ZNF862, ZNHIT2, ZNRD2, ZP3, ZSCAN2, ZSWIM6, ZZEF1
Column: 13073_2021_926_MOESM3_ESM.xlsx-BoC71-Unnamed_20

Paper: PMC8283888 (part 3 of 14)
